Paper: PMC212256
Gene lists read by software from the paper's tables and supplementary files (Rummagene). Names were converted to human gene symbols, whatever the organism studied; row order is not kept.

Column: 1471-2105-4-37.nxml--Gene
Caption: experimental groups. To this end, array samples were divided into male (BA9, n = **2**)  Male-Female differentially expressed genesRPS4YEIF1AYDBYUSP9YSMCYZFYXISTUTYPCDH11XEIF4BPCDH9
Genes (10): EIF1AY, KDM5D, PCDH11X, ZFY, RPS4Y1, DDX3Y, USP9Y, UTY, EIF4B, PCDH9
